Paper: PMC8292096
Source: Rummagene, which extracts columns of genes from supplementary tables. Genes are given as human symbols even where the study used another organism, and not in the table's order.

Column: BMRI2021-8849415.nxml--Category
Caption: were in triplicate independently. All the primers of each hub gene are shown in **Table 1**  The detailed information and primer sequences of ten hub genes screened out by PPI networksUpregulatedCCNB1MAD2L1CCNB2CDC20DownregulatedUGT1A6AOX1UGT1A4UGT2B15
Genes (8): AOX1, CCNB1, CCNB2, CDC20, MAD2L1, UGT1A4, UGT1A6, UGT2B15
